Source: Rummagene, which extracts columns of genes from supplementary tables. Genes are given as human symbols even where the study used another organism, and not in the table's order.

Genes (16): IGF1, TCHH, GLT8D2, HCFC2, STAB2, TXNRD1, NT5DC3, HSP90B1, ALDH1L2, CHST11, PAH, WASHC4, NFYB, SLC41A2, APPL2, TDG
Column: msae006_supplementary_data.pdf-7-Gene_Symbol

Genes (12): DHRS7C, DRD3, PRF1, QTRT2, POU2F1, FCN2, CCDC191, ZDHHC23, ZBTB20, GSG1L2, ANKMY1, CFAP119
Column: msae006_supplementary_data.pdf-8-Gene_Symbol

Paper: PMC10835341
